Paper: PMC4287396
Source: Rummagene, which extracts columns of genes from supplementary tables. Genes are given as human symbols even where the study used another organism, and not in the table's order.

Column: pcbi.1004027.s011.csv--Gene_name
Caption: for mutation timing ranking. The final number of ranked genes was 69 (S7 Fig., **S4 Table**)  Top SNVs in colorectal cancer. Colorectal SNV-affected genes ranked according to mutation timing and their p-values and q-values.(CSV)  Click here for additional data file
Genes (69): ABCA12, AFF2, AHNAK2, AMER1, ANK2, APC, APOB, ARID1A, ATM, ATP10A, BRAF, COL12A1, COL6A3, CSMD1, CSMD2, CSMD3, CUBN, DCHS2, DMD, DNAH2, DNAH5, DNMT1, DOCK2, EPHA3, EVC2, FAT2, FAT4, FBXW7, FLG, FN1, FREM2, GALNT17, GRIK3, HMCN1, HRNR, HYDIN, KRAS, LIFR, LRP1B, LRP2, LRRK2, MACF1, MDN1, MUC16, NALCN, NRAS, NRXN1, PCDH10, PCDH15, PCDH9, PIK3CA, PKHD1, PTPRM, RYR1, RYR2, RYR3, SACS, SDK1, SMAD4, SYNE1, TCF7L2, TECTA, TENM1, TP53, TTN, USH2A, WDFY3, ZC3H13, ZFHX4

Column: pcbi.1004027.s008.csv--Gene_names
Caption: Among the top-10 ranked genes (and gene groups) out of 2515 (Fig. 6, **S1 Table**)  Top CNAs in ovarian cancer. Top 100 ovarian cancer copy number altered genes according to mutation timing ranking.(CSV)  Click here for additional data file
Genes (64): ADAMTS10, AKT2, ATXN10, CCNE1, CDC37, CELSR1, CERK, CYB5R1, DNMT1, EID2, EIF3G, ELL, FBXL12, FCGBP, FDX2, GRAMD4, HIPK4, IQCN, ITPKC, JUNB, JUND, LGALS13, LGALS16, MYOG, OLFM2, PDE4C, PLD3, PLEKHF1, POP4, PPARA, PPP1R14A, PPP1R15B, SIPA1L3, TBC1D22A, TRMU, TYK2, UQCRFS1, URI1, VSTM2B, WDR87, WNT7B, ZGLP1, ZNF266, ZNF382, ZNF383, ZNF426, ZNF433, ZNF461, ZNF529, ZNF536, ZNF559, ZNF560, ZNF562, ZNF570, ZNF573, ZNF585B, ZNF699, ZNF780A, ZNF780B, ZNF790, ZNF823, ZNF844, ZNF846, ZNF878

Column: pcbi.1004027.s012.csv--Driver_gene
Caption: 2014. In the ranked 256 breast cancer SNV-affected gene list, 62 drivers are present (**S5 Table**)  Drivers in breast cancer SNV genes. Driver ranks in breast cancer SNV-affected genes according to mutation timing ranking.(CSV)  Click here for additional data file
Genes (61): AFDN, AKAP9, AKT1, ARID1A, ASPM, ATM, ATRX, BACH2, BIRC6, BRCA1, BRCA2, CBFB, CBLB, CDH1, CSMD3, CUBN, DCC, DNAH9, DST, ERBB2, ERBB3, FAT1, FAT2, FLNB, FOXA1, GATA3, KDM6A, KMT2A, KMT2C, LRBA, LRP2, MACF1, MAP2, MAP2K4, MAP3K1, MED12, MTOR, MUC16, MUC17, MUC2, MYB, NCOA3, NCOR1, NCOR2, NF1, NLRP2, NRXN2, OBSCN, OTOF, PEG3, PIK3CA, PIK3R1, PKHD1, PMS1, PREX1, PTEN, PTPRD, RB1, RUNX1, SETD2, SF3B1

Column: pcbi.1004027.s010.csv--Gene_name
Caption: The set of top-30 ranked genes contains a number of known drivers (S6 Fig., **S3 Table**)  Top SNVs in breast cancer. Breast SNV-affected genes ranked according to mutation timing and their p-values and q-values.(CSV)  Click here for additional data file
Genes (195): ABCA13, ABCA8, ADGRV1, AFDN, AFF2, AHNAK, AHNAK2, AKAP9, AKT1, ANK1, ANK3, ANKRD12, AOAH, APOB, ARID1A, ASH1L, ASPM, ASXL3, ATM, ATN1, ATP10B, ATP1A4, BCORL1, BIRC6, BLTP1, BRCA1, BRCA2, BRWD1, CACNA1A, CACNA1C, CACNA1E, CACNA1F, CBFB, CBLB, CDC42BPA, CDH1, CENPE, CEP350, CFH, CHD4, CHD6, CIT, CMYA5, CNTLN, COL12A1, COL6A3, COL6A6, CSMD1, CSMD2, CSMD3, CTCF, CUBN, CUL7, DCC, DCHS2, DMD, DNAH10, DNAH11, DNAH12, DNAH14, DNAH2, DNAH3, DNAH5, DNAH6, DNAH7, DNAH8, DNAH9, DOCK11, DSP, DSPP, DST, DYNC1H1, DYNC2H1, ERBB2, ERBB3, EYS, F5, FAM135B, FAM186A, FAM47C, FAT1, FAT3, FAT4, FBN1, FCGBP, FLG, FLG2, FLNB, FLNC, FMN2, FOXA1, GATA3, GOLGB1, GRIN2A, HCFC1, HECW1, HECW2, HERC1, HERC2, HMCN1, HRNR, HUWE1, HYDIN, ITPR1, KCNT2, KIAA1210, KMT2C, LAMA2, LCT, LPA, LRBA, LRP1, LRP2, LRTM3, MACF1, MADD, MAP1A, MAP2, MAP2K4, MAP3K1, MAP3K4, MDN1, MED12, MED23, MEF2A, MGA, MTOR, MUC16, MUC17, MUC2, MUC20, MUC5B, MXRA5, MYB, MYCBP2, MYH14, MYH6, MYH7, MYH7B, MYH8, MYO7A, MYT1L, NAV3, NCOA3, NCOR1, NCOR2, NEB, NEXMIF, NF1, NLRP2, NR1H2, NRXN2, OBSCN, PCDH19, PCLO, PCNT, PCNX2, PEG3, PIK3CA, PIK3R1, PKD1L1, PKHD1L1, PLCE1, PLXNA4, PREX1, PREX2, PRKDC, PTEN, PTPRB, PTPRD, QSER1, RB1, RBMX, RELN, RP1, RPGR, RUNX1, RYR1, RYR2, RYR3, SACS, SCN10A, SCN11A, SCN1A, SCN2A, SCN3A, SCN7A, SDK1, SETD2, SETX, SF3B1, SHROOM4, SLC12A5, SPEN, SPHKAP

Column: pcbi.1004027.s009.csv--Gene_names
Caption: lowly ranked CNAs follow the sigmoidal shape (with different slopes) very well (S4 Fig., **S2 Table**)  Top CNAs in breast cancer. Top 100 breast cancer copy number altered genes according to mutation timing ranking.(CSV)  Click here for additional data file
Genes (78): ACER3, ACTN3, ADGRA2, ADRB3, AIP, ALDH3B1, ANKRD13D, ANO1, AQP11, ATP1B1, B3GNT6, CARNS1, CCND1, CHKA, CLCF1, COA4, CPT1A, CTSF, CTTN, DPT, EIF4EBP1, ERLIN2, FADD, FCHSD2, FGF19, FGF3, FGF4, GAL, GDPD4, GOT1L1, GPR52, GRK2, IGHMBP2, KDM2A, KMT5B, LRFN4, LRP5, LRRC32, LTO1, MRGPRD, MRGPRF, MRPL11, MRPL21, MRPS14, MYEOV, MYO7A, NPAS4, PAK1, PC, PELI3, PLEKHB1, PLPBP, POLD4, PPFIA1, PPP6R3, PRDX6, RAB6A, RABGAP1L, RBM14, RCE1, RHOD, SCYL3, SHANK2, SLC29A2, SNTG1, SPTBN2, SSH3, STX4, SYT12, TBC1D10C, TESMIN, TMEM134, TNFSF4, TPCN2, TSKU, UNC93B1, XCL1, ZDHHC24
